Paper: PMC4659592
Gene lists read by software from the paper's tables and supplementary files (Rummagene). Names were converted to human gene symbols, whatever the organism studied; row order is not kept.

Column: pone.0143256.s002.xlsx-Supplementary_Table_2-Unnamed_3
Caption: and 95% confidence intervals (CI) associated with endometrial cancer risk for each BMI variant (**S2 Table**)  Body Mass Index-Increasing Risk Allele Associations with Endometrial Cancer Risk Among Women of European Ancestry.Odds ratios and 95% confidence intervals of individual SNP associations with endometrial cancer risk in models with and without adjustment for BMI.(XLSX)  Click here for additional data file
Genes (87): TFAP2B, HIF1AN, GNPDA2, IFNGR1, ZBTB10, NRXN3, PRKD1, MTIF3, ASB4, TLR4, HNF4G, ATP2A1, SMG6, INO80E, PTBP2, FIGN, NT5C2, CALCR, GNAT2, NEGR1, KCNK3, MC4R, RASA2, RMC1, UBE2E3, HHIP, SCARB2, LINGO2, RARB, CADM1, BCDIN3D, QPCTL, RABEP1, AGBL4, ZFP64, OLFM4, FHIT, SEC16B, NLRC3, GRP, USP37, DMXL2, STXBP6, RALYL, TCF7L2, SBK1, ELAVL4, PGPEP1, EPB41L4B, SLC39A8, FPGT-TNNI3K, ILRUN, CREB1, MTCH2, GALNT10, ETS2, KAT8, TRIM66, HSD17B12, GBE1, CLIP1, POC5, TAL1, CADM2, CBLN1, FTO, HIP1, ETV5, EHBP1, FOXO3, ZC3H4, ADCY3, MAP2K5, CCDC171, LMX1B, NAV1, LRP1B, PRKN, GPRC5B, GRID1, ERBB4, TOMM40, RPTOR, FUBP1, BDNF, KCTD15, TMEM18
